Paper: PMC11914233
Source: Rummagene, which extracts columns of genes from supplementary tables. Genes are given as human symbols even where the study used another organism, and not in the table's order.

Column: 41419_2025_7475_MOESM1_ESM.xls-GD_PTM_20241101-Gene_symbol
Genes (882): TRIM21 EMD KRT16 MAP1B EIF3H HSP90AA1 ATP6V1B2 QPCT PLEC EXOSC8 SRSF7 MRPL44 C1QBP SLC33A2 TMEM109 CMSS1 MBD3 PPT1 AK2 VIM HNRNPA2B1 EEF1B2 SARNP TSEN34 RPL35 FBL SUGT1 CA8 QPCTL RPUSD4 SNTB1 TRUB2 ATP5F1C ZNF771 POLDIP2 UCHL1 RPS12 MAP2K3 MRPL39 RFC2 EXOSC3 LAMP1 VCAN TTC23L CYP11B1 NME1 HAX1 LRRC59 AASDHPPT AKR1E2 DCN IL23R ZNF346 AMMECR1L HNRNPM RRM2 PRELP GANAB GGH TXN ATP6V0D1 H3C1 ACAT1 FYTTD1 QDPR SF3B3 PRSS3 NPM1 DNAJB12 AIP NADK2 EXOSC7 MRPS22 MORF4L2 RALY HACD3 GNAI3 IQCN CA2 GTPBP3 RPL7A LDHB PNMT MRPS5 MTHFD2 TULP4 NDUFS3 SAE1 PSMA8 PSTPIP2 NID1 RACK1 LCLAT1 SFPQ SRSF1 RPS7 HS3ST5 PDHA1 H2BC3 HNRNPA1 TRAF1 MDH1 PPP1CA RIOK1 EIF3B GPI UBAC2 MLF1 CNN3 SRSF10 DNAJB6 POLDIP3 HSPG2 GMPPB RPS3A RPL3 DNAH14 FGFR1 B3GALT6 HSDL1 PPM1B ALDOC PPA2 FAM186B ACTG1 UFD1 CCT8 AKR1B1 NHSL3 MRPL4 EIF2B2 COPS6 CSNK2A1 DNAH5 ANP32B TKT SCG2 BCLAF1 RPL12 C2CD2L MIF AKAP13 CANX SERPINB6 CYB5R3 PRKDC OTUD6B DNAJB4 AZGP1 CSNK1E BSG RPL14 WDR83 CTSZ TST E2F6 OCA2 NONO SPIN1 CAT SLC25A3 EIF2S3 HBG1 HNRNPK NSMCE3 MAGT1 RPL24 KRT1 KHSRP XRCC6 SLC4A5 GAB2 FREM1 HAS2 GLOD4 NGDN TXNDC5 TFB2M CERKL PROSER1 AURKB EIF3M PSMA5 PHB1 CRY1 NAA20 ACVR1B FAM53C HTRA2 IGLL5 B2M EIF3J ORM2 GSTO1 HBB PISD DIMT1 STUB1 PRKAG1 PDE4D DSN1 TFB1M FRG1 C1orf35 DAP3 RPS9 YWHAG WDR5 RPF2 PPP2CA TMPO TSKU DCXR KRT38 TUBB ENO1 MRPS31 HSD3B1 YWHAZ KRT14 RPL6 STX17 PSMA1 SLC4A1 MRPL37 THRAP3 EIF3CL CLRN2 SLC7A6 ISY1-RAB43 HNRNPA3 KRT10 PSMD7 MAP7 MSI1 FLG2 KRT73 GSTA1 PTGFRN PYCR2 RTN4 DNAJB2 HNRNPDL GALM PLIN3 COL6A2 LGALS1 DPYSL2 BLMH ACACB A2M IGBP1 YBX1 NUFIP2 YTHDF2 SEH1L SRR VDAC1 NUCLEOLIN SCFD1 RPL29 CYP2C19 LTF RPS23 C3 SOD3 PGK1 CBR1 COL1A2 SGSH CWC15 XRCC3 PGAM1 RPL23 ALAD ZWINT SPTBN1 ALDOA FBXL18 RNF225 ESYT3 RAD51 RPL26 DECR1 BLVRA HSPD1 PARK7 KRT8 RPL9 ILF3 HIBCH RFC5 PCNA DDX3X ANXA5 MRPS2 ATP1B3 PGP TOPAZ1 GSTP1 DSG1 RPL4 TCP1 TUBB4A RHBDD2 RBM42 GPATCH11 PSMD14 CLASP2 ATP5F1A KCTD12 TXNL1 ALG8 FTSJ1 NSDHL DLST LASP1 PTCD2 MCM10 RPS20 ANXA6 PABPC1 SLC25A6 CTSD EPHX1 CDK9 SCD CRKL SLC30A7 TAF4 PDE3B RPL31 MPG PRPSAP2 PSMC4 HSP90B1 TMCC2 ATP5F1B ITGB2 PCBP2 LDHAL6B PTDSS1 WDR45 SH3BGRL SNX17 ZRANB2 DNAJC28 PFN1 NUBP1 DPP10 ATP5MF-PTCD1 TF CYP17A1 SEC61A1 TTC1 ZC3HAV1L ARMCX3 BUD23 OTUB1 DDX39B NUP37 GPR65 PEX3 VPS35 HSPE1 CDV3 FMO2 CACYBP PGRMC1 ZC2HC1A CLNS1A GSN RPL27 RPL15 PPP1CB RALYL RPL23A RPLP0 FAM76A ARF3 CAPZA1 SRSF3 LUC7L RPS6 PRRG4 GRHPR RPL5 IVNS1ABP DBH WARS2 LYZ FRY ATR ALB SSR1 SERPINC1 VPS26A SLC75A1 GAPDH GNB4 ECH1 BRCC3 HMOX2 APEX1 POR CCDC59 THOC3 NOL7 MAT2A YWHAE PDXK QKI HSPA9 HBA1 DNPH1 CNTNAP4 CDK7 HSPB1 ARPP19 HSPB6 PRKACA ALDH1A1 DST TNXB MRPS9 SACK1F IGSF23 H1-2 H2AC25 GNB1L RPS25 HNRNPD SYNCRIP HPX DNAJC9 PEBP1 ELAVL2 HDGF ARPC1B PPIA CYCS ST13 PRDX1 SLC16A1 RPL28 PSMA4 EIF3F CLTC AKR7A2 ACOT7 VAT1 SRSF2 RALGAPA2 TIMM50 SLC17A1 EIF4B IDH3G TBC1D8B C1orf198 ELL2 RPL27A RIMOC1 HNRNPA0 VCP PRPS2 PITPNB RNF220 GSS POGLUT3 PDIA3 ASAH1 DNAJA2 DNAJC8 TAB2 MRPL1 MTERF1 RPL17-C18orf32 AUP1 LUC7L2 GOT1 HSPA1B RPL22 DCPS DNAAF10 DNAJB1 SERPINB12 CCT4 KPLCE SULF2 EIF2S1 DSC1 PDLIM1 AIFM1 EIF4A2 MYL6 GET4 HSPBP1 CLTA FDX1 RPS27A CHGB TUFM SNRPD3 OBI1 PRKCSH GPHRA HNRNPH1 RPL18 ZNF609 ANXA2 PPIE CKAP4 ALYREF AIMP1 HLA-A NPEPPS PHB2 KRT5 CYP11A1 PPA1 APOA1 RPP38 PPFIBP1 DLG5 ACTN1 GAPDHS ABCG8 FBXO46 AGPAT4 MYL12B LMAN2 RPL18A U2AF1 PYCR1 LSM4 PRMT5 RPL19 SPINDOC RPL10L LMNB2 ALDH3A2 CAPZA2 HLA-DRB1 WFS1 MAPK1 H4C14 CCDC124 PRPSAP1 TRABD CDH2 PPP4C RBM14 HNRNPH3 SLC35E1 MT-CO2 GPD1L POLD3 IMP4 KCTD17 SERPINB4 PENK LUM HADHB GPN3 CAMKMT PQBP1 GLUD2 DDAH1 CLU IFT81 DDX20 SFXN4 SREBF1 NUP43 COL6A1 EIF4A1 PRKAR2A STX12 CST3 RBM10 GMFB SH3GL1 GLB1 APOD VDAC2 CRYZ RPS4X CCDC137 TMEM165 VMA12 CSNK2A2 FMN1 PRDX6 LMNA HRNR SUCLG1 RAP1B SYNJ1 RAN SRM FN1 HSD17B4 ARG1 NUDT5 HNRNPL TUBA1B RNH1 RPS26 RPS2 CHGA RPRD1A TAB1 SETX RPL13A GNA12 COL18A1 H1-3 PCBP1 KRT78 MRM1 FDXR DNTTIP1 PTMA PCSK1N THOC6 STOML2 ZFAND1 TRUB1 HNRNPC APCS TXNDC8 MDH2 RFC4 APOE HAVCR1 MRPL38 KRT77 H2BC18 RPL39 COPRS HSD17B8 PABPN1 ADGRA3 SPTAN1 CPOX ITPRID1 SNRNP70 DSG3 ATP1A3 TAS2R16 EMILIN1 MTMR3 UCHL5 ZSCAN2 MAD2L1BP TPM4 RPL13 ATP6V1A PURB CLIP1 CSTB PRKACB PPP3CA RPS16 SLC18B1 L1TD1 ODR4 RPS18 ABCB4 MCAT ABHD14B EIF3G PKM MVP XPNPEP3 STK38L TPP1 ACOT8 RPS15A RPL21 EEF2 DNAJA1 POLR2C MRPL15 ALDH9A1 DSP POLR3F HNRNPAB PUF60 HSP90AB1 RAB11B ILF2 RPS3 FIGNL1 ARHGDIA E2F7 RPS19 H1-10 ERH PDIA6 PRPS1 RHBDD1 EEF1A1 IDH1 RANBP1 NGRN SLC32A1 HNRNPU NPTN RPL7 ATAD1 DYNC2LI1 DFFA PDHB KRT9 FUT2 RAB3C SNRPN RPL8 XPNPEP1 TRA2A TUBB4B LIN28B MAOB PRRG1 EEF1D RAB35 SYNE1 RRP7A FAU ERP27 HNRNPR PRSS2 CDSN MSI2 TPI1 EEF1G DNAJC25 CTU1 TRA2B NDUFA9 MRPL3 TOMM40 CTSG COL27A1 FLNA CALM3 COL14A1 RPS14 RAB15 RPS28 GCC1 GATAD2B AIMP2 H2AC19 KRT2 KHDRBS1 WNT6 KRT6C PLIN2 CNKSR3 RBM4 RPSA MRPS35 TUBB2B GLRX FAM76B PTBP1 HBD ELP5 POLR2G NAPA HSPA8 GEMIN2 MLST8 RBP1 SPATA7 WDR77 HM13 GNPDA1 P2RX6 SRPRB IMPDH2 PSMC2 UQCRC1 ZYX TALDO1 RIMS3 RPS8 LDHA QNG1 ECI2 RBBP7 TBCB FDPS PIP UBTF FTL EIF3I TH MYH9 PSMA6 DCAF7 ALG5 PGLS ACTA1 SLC25A41 NIFK TGFBI SMN1 CKMT1A PPP1CC RDX OBSCN CCT3 UBA1 IDH3A GOT2 NIPSNAP2 PSMD11 SDHA ARL6IP5 CSNK1A1 DTWD2 MAT2B NACA TPM3 HDHD5 EPPK1 PRDX2 HSPA5 CSTA EIF5A STRAP ELAVL1 VTN ABT1 OSGEP TET2 PRDX3 SLC25A5 MC2R MRPL45 TRAP1 COL6A3 DISP1 PRMT1 NSUN3 HPRT1 EIF3E SCNN1D S100A8 CYP21A2 WDR82 ARGLU1 RBMX RPL32 CCAR1 TBCA HSD17B10 SMG6 EIF3D PIH1D1 DNAJA3 SEC13 MACROH2A1 IRS4 BDH2 IBA57 VAPA SNRNP40 SRSF5 MTX1 MYG1 PSMA3 VTA1 COPS5 RPS13 CORO1B RBM39 CFL1 OGN
